Paper: PMC10273753
Source: Rummagene, which extracts columns of genes from supplementary tables. Genes are given as human symbols even where the study used another organism, and not in the table's order.

Column: 12920_2023_1570_MOESM1_ESM.docx-0-ABCB1
Caption: cancer-related genes was performed on both primary tumor and lung metastasis specimens (Supplementary Table **1**)  Additional file 1: Supplementary Table 1. All genes sequenced
Genes (68): ABCG2, ABL1, ABRAXAS1, ACSL3, ACVR1, ACVR2A, ACYP2, ADGRA2, AFF4, AJUBA, AKT1, AKT2, AKT3, ALK, AMER1, APC, APOB, AR, ARAF, ARID1A, ARID1B, ARID2, ASXL1, ATAD2, ATF1, ATM, ATR, ATRX, AURKA, AURKB, AXIN1, AXIN2, AXL, B2M, BABAM2, BACH1, BAP1, BARD1, BCL2, BCL2A1, BCL2L1, BCL6, BCOR, BCR, BIRC2, BIRC3, BLM, BMPR1A, BRAF, BRCA1, BRCA2, BRCC3, BRD4, BRF1, BRIP1, BTK, C8orf34, CARD11, CARM1, CASP8, CASR, CBL, CBLB, CBR3, CBX4, CCDC6, CCNA2, DPYD

Column: 12920_2023_1570_MOESM1_ESM.docx-0-CCND2
Caption: cancer-related genes was performed on both primary tumor and lung metastasis specimens (Supplementary Table **1**)  Additional file 1: Supplementary Table 1. All genes sequenced
Genes (68): CCND3, CCNE1, CD274, CD276, CD74, CD79B, CDC27, CDC42, CDC73, CDH1, CDH9, CDK12, CDK4, CDK6, CDK8, CDKN1A, CDKN1B, CDKN1C, CDKN2A, CDKN2B, CDKN2C, CDRT4, CDX2, CEBPA, CETN2, CFTR, CHD1, CHEK1, CHEK2, CIC, CLK2, COL11A1, COL22A1, COP1, CREB1, CREBBP, CRKL, CSDE1, CSF1R, CSMD3, CTCF, CTLA4, CTNNA1, CTNNB1, CTNND2, CUL3, CUL4A, CUL4B, CXCR4, CYLD, CYP11B1, CYP17A1, CYP19A1, CYP2C8, CYP2D6, DAXX, DCUN1D1, DDB2, DDR1, DDR2, DICER1, DIS3, DMC1, DNMT3A, DNTT, DOCK2, DOT1L, FGF2

Column: 12920_2023_1570_MOESM1_ESM.docx-0-DSCAM
Caption: cancer-related genes was performed on both primary tumor and lung metastasis specimens (Supplementary Table **1**)  Additional file 1: Supplementary Table 1. All genes sequenced
Genes (68): DUSP4, DUT, DYNC2H1, E2F3, EDC4, EGFR, EIF1AX, EIF4A2, ELAC2, ELF3, ELOC, EME1, EME2, EML4, EMSY, EP300, EPCAM, EPHA2, EPHA3, EPHA4, EPHB1, EPPK1, ERBB2, ERBB3, ERBB4, ERCC1, ERCC2, ERCC3, ERCC4, ERCC5, ERCC6, ERF, ERG, ERRFI1, ESR1, ETV1, ETV4, ETV5, ETV6, EWSR1, EXO1, EXOC2, EXT1, EXT2, EZH1, EZH2, EZR, FAM135B, FAN1, FANCA, FANCB, FANCC, FANCD2, FANCE, FANCF, FANCG, FANCI, FANCL, FANCM, FAT1, FAT2, FAT3, FAT4, FBXW7, FCGR2B, FCGR3A, FGD4, HLA-B

Column: 12920_2023_1570_MOESM1_ESM.docx-0-FGF3
Caption: cancer-related genes was performed on both primary tumor and lung metastasis specimens (Supplementary Table **1**)  Additional file 1: Supplementary Table 1. All genes sequenced
Genes (68): FGF10, FGF12, FGF14, FGF19, FGF4, FGF6, FGFR1, FGFR2, FGFR3, FGFR4, FH, FLCN, FLI1, FLNA, FLT1, FLT3, FLT4, FOXA1, FOXL2, FOXO1, FOXP1, FRAS1, FUBP1, FYN, G6PC1, GAB2, GABRA6, GALNT12, GATA1, GATA2, GATA3, GATA4, GATA6, GEN1, GGH, GID4, GLI1, GNA11, GNAQ, GNAS, GPS2, GRB7, GREM1, GRIN2A, GRM3, GSK3B, GSTP1, H1-2, H2AX, H2BC5, H3-3A, H3-3B, H3-4, H3C1, H3C10, H3C11, H3C13, H3C14, H3C2, H3C3, H3C4, H3C6, H3C7, H3C8, HDAC1, HGF, HLA-A, MAP3K4

Column: 12920_2023_1570_MOESM1_ESM.docx-0-HNF1A
Caption: cancer-related genes was performed on both primary tumor and lung metastasis specimens (Supplementary Table **1**)  Additional file 1: Supplementary Table 1. All genes sequenced
Genes (68): HOXB13, HRAS, HSD17B4, HSD3B1, HSP90AA1, HSPA4, ICOSLG, ID3, IDH1, IDH2, IFNGR1, IGF1, IGF1R, IGF2, IGF2R, IKBKE, IKZF1, IL10, IL7R, INHA, INHBA, INPP4A, INPP4B, INSR, IRF2, IRF4, IRS2, JAK1, JAK2, JAK3, JMJD1C, JUN, KDM5C, KDM6A, KDR, KEAP1, KIAA1549, KIF1B, KIF5B, KIT, KLF6, KLHL6, KLLN, KMT2A, KMT2B, KMT2C, KMT2D, KMT5A, KNSTRN, KRAS, LAMA2, LATS1, LATS2, LHCGR, LIFR, LIG4, LRP1B, LRRK1, LRRK2, LTK, LYN, LZTR1, MALT1, MAP2K1, MAP2K2, MAP2K4, MAP3K1, NFKBIA

Column: 12920_2023_1570_MOESM1_ESM.docx-0-MAP3K13
Caption: cancer-related genes was performed on both primary tumor and lung metastasis specimens (Supplementary Table **1**)  Additional file 1: Supplementary Table 1. All genes sequenced
Genes (68): MAP3K14, MAP4K3, MAPK1, MAPK3, MAPKAP1, MAX, MB21D2, MC1R, MCL1, MDC1, MDH2, MDM2, MDM4, MECOM, MED12, MEF2B, MEN1, MERTK, MET, MGA, MGMT, MITF, MKNK1, MLH1, MLH3, MMS19, MPL, MRE11, MS4A1, MSH2, MSH3, MSH4, MSH5, MSH6, MSI1, MSI2, MST1, MST1R, MTAP, MTDH, MTHFR, MTOR, MTRR, MUC16, MUC6, MUS81, MUTYH, MYB, MYC, MYCL, MYCN, MYD88, MYOD1, MYSM1, NABP2, NBN, NCOA2, NCOA3, NCOA4, NCOR1, NCOR2, NEGR1, NEIL2, NF1, NF2, NFE2L2, NFKB1, POT1

Column: 12920_2023_1570_MOESM1_ESM.docx-0-NHEJ1
Caption: cancer-related genes was performed on both primary tumor and lung metastasis specimens (Supplementary Table **1**)  Additional file 1: Supplementary Table 1. All genes sequenced
Genes (68): NKX2-1, NKX3-1, NLRP1, NOTCH1, NOTCH2, NOTCH3, NOTCH4, NPM1, NQO1, NR4A3, NRAS, NSD1, NSD2, NSD3, NT5C2, NTHL1, NTRK1, NTRK2, NTRK3, NUDT18, NUF2, NUTM1, NYAP2, PAK1, PAK5, PALB2, PARP1, PARP2, PARP3, PARP4, PAX5, PAX8, PBRM1, PBX1, PCDH9, PDCD1, PDCD1LG2, PDGFRA, PDGFRB, PDK1, PGR, PHF6, PHOX2B, PIK3CA, PIK3CB, PIK3CG, PIK3R1, PIK3R2, PIK3R3, PIM1, PLAG1, PLCG2, PLK1, PLK2, PLXNA1, PMAIP1, PMS1, PMS2, PNPLA3, PNRC1, POLD1, POLE, POLG, POLH, POLM, POLN, POLQ, RXRA

Column: 12920_2023_1570_MOESM1_ESM.docx-0-POU5F1
Caption: cancer-related genes was performed on both primary tumor and lung metastasis specimens (Supplementary Table **1**)  Additional file 1: Supplementary Table 1. All genes sequenced
Genes (68): PPARG, PPM1D, PPP2R1A, PPP2R2A, PPP4R2, PPP6C, PRDM1, PRDM14, PREX2, PRKAR1A, PRKCI, PRKD1, PRKDC, PRKN, PRPF40B, PRSS1, PTCH1, PTCH2, PTEN, PTGIS, PTP4A1, PTPN11, PTPRD, PTPRO, PTPRS, PTPRT, QKI, RAB35, RAC1, RAC2, RAD21, RAD50, RAD51, RAD51B, RAD51C, RAD51D, RAD52, RAD54B, RAD54L, RAF1, RARA, RASA1, RB1, RBBP8, RBM10, RECQL, RECQL4, REEP5, REL, RET, RFC4, RHEB, RHOA, RICTOR, RIT1, RNF43, ROS1, RPS6KA3, RPS6KA4, RPS6KB2, RRAGC, RRAS, RRAS2, RSPO2, RTEL1, RUFY4, RUNX1, TAP1

Column: 12920_2023_1570_MOESM1_ESM.docx-0-RYBP
Caption: cancer-related genes was performed on both primary tumor and lung metastasis specimens (Supplementary Table **1**)  Additional file 1: Supplementary Table 1. All genes sequenced
Genes (67): RYR2, RYR3, SCG5, SDC4, SDHA, SDHAF2, SDHB, SDHC, SDHD, SEMA3C, SESN1, SESN2, SESN3, SETD2, SF3B1, SGK1, SH2B3, SH2D1A, SHOC2, SHPRH, SHQ1, SIPA1, SLC28A3, SLC34A2, SLC45A3, SLC7A8, SLCO1B1, SLX1A, SLX4, SMAD2, SMAD3, SMAD4, SMARCA1, SMARCA4, SMARCB1, SMARCD1, SMO, SMYD3, SNCAIP, SOCS1, SOD2, SOS1, SOX10, SOX17, SOX2, SOX4, SOX9, SPEN, SPINK1, SPOP, SPOPL, SPRED1, SRC, SRSF2, STAG1, STAG2, STAT3, STAT5A, STAT5B, STK11, STK40, SUFU, SUZ12, SYK, TAF15, TAF1L, WHR1

Column: 12920_2023_1570_MOESM1_ESM.docx-0-TAP2
Caption: cancer-related genes was performed on both primary tumor and lung metastasis specimens (Supplementary Table **1**)  Additional file 1: Supplementary Table 1. All genes sequenced
Genes (67): CCND1, TBL1XR1, TBX3, TCF3, TCF4, TCF7L2, TEK, TERT, TET1, TET2, TFE3, TGFBR1, TGFBR2, TIPARP, TMEM127, TMPRSS2, TNFAIP3, TNFRSF14, TNFSF11, TOP1, TOP3A, TOPBP1, TP53, TP53BP1, TP63, TPM3, TRAF2, TRAF7, TRRAP, TSC1, TSC2, TSHR, TUBB3, TYMS, U2AF1, UGT1A1, UMPS, UNC5D, UPF1, USP6, VEGFA, VHL, VTCN1, WEE1, WRN, WT1, WWTR1, XIAP, XPA, XPC, XPO1, XRCC1, XRCC2, XRCC3, YAP1, YES1, YWHAZ, ZBTB16, ZFHX3, ZFHX4, ZMYM3, ZNF2, ZNF217, ZNF703, ZNF770, ZNRF3, ZRSR2
